Paper: PMC6662662
Source: Rummagene, which extracts columns of genes from supplementary tables. Genes are given as human symbols even where the study used another organism, and not in the table's order.

Column: 41598_2019_47440_MOESM2_ESM.xlsx-Table_S1d-Coefficients_and_FDR_values_of_2448_genes_selected_after_Cox_regression_survival_gene_expression_from_METABRIC_dataset
Caption: Supplementary Table S1
Genes (2353): A2ML1 AADAT AARS1 AASDH ABAT ABCA3 ABCA8 ABCB1 ABCB9 ABCC10 ABCC8 ABCD1 ABCD3 ABCF1 ABCG2 ABHD12B ABHD14A ABHD14B ABI3BP ABLIM2 ABLIM3 ABR ABTB2 ACAA1 ACACB ACADM ACADS ACADSB ACAT1 ACAT2 ACE2 ACKR1 ACMSD ACO1 ACOT4 ACOT7 ACP6 ACSF2 ACSF3 ACTB ACTL6A ACTL8 ACTN1 ACTN4 ACTR2 ACTR5 ADA ADAM17 ADAM19 ADAM8 ADAM9 ADAMDEC1 ADAMTS7 ADAMTS8 ADAMTSL5 ADCK2 ADCK5 ADCY1 ADCY7 ADGRB2 ADGRF1 ADGRG1 ADGRG6 ADHFE1 ADM ADM2 ADO ADORA3 ADRA2A ADRM1 AFF3 AFTPH AGA AGBL2 AGFG1 AGFG2 AGPAT1 AGPAT2 AGR3 AGRP AGTPBP1 AGTR1 AHCYL1 AHSA1 AIF1L AK3 AK5 AKIRIN2 AKR7A2 ALAD ALDH3A2 ALDH6A1 ALDH9A1 ALDOC ALG3 ALKBH4 ALKBH7 AMD1 AMN1 ANAPC1 ANAPC13 ANAPC16 ANAPC4 ANG ANGEL2 ANGPT2 ANGPTL4 ANKAR ANKMY1 ANKMY2 ANKRA2 ANKRD10 ANKRD11 ANKRD12 ANKRD24 ANKRD26 ANKRD28 ANKRD29 ANKRD30A ANKRD35 ANKRD49 ANLN ANP32B ANXA13 ANXA7 AP2B1 AP2M1 AP2S1 APBB3 APEX2 APH1B APLN APOBEC3B APOE APOM APOOL APPL1 APPL2 AQP9 ARB2A ARF1 ARFGAP1 ARFGEF2 ARHGAP11A ARHGAP26 ARHGAP32 ARHGEF1 ARHGEF12 ARHGEF3 ARHGEF6 ARIH1 ARL1 ARL3 ARL5B ARL6IP5 ARL9 ARMCX1 ARMCX2 ARMCX5 ARNT2 ARPC5L ARPP19 ARRDC4 ARSB ARSD ARSG ARV1 AS3MT ASB13 ASB15 ASF1B ASPA ASPM ASTE1 ASTN2 ATAD2 ATAD3A ATG4B ATL2 ATL3 ATM ATP1B3 ATP23 ATP2A2 ATP5F1B ATP5MG ATP6AP2 ATP6V0E2 ATP6V1C2 ATP8B4 ATP9B ATPAF1 ATXN10 ATXN7L1 AUH AUP1 AURKB AVL9 AVP AZGP1 AZI2 B3GALNT2 B4GALT2 B4GALT5 BAIAP2L1 BANF1 BARD1 BAZ1A BAZ2B BBS12 BBS4 BBS5 BCAP31 BCAR1 BCAT2 BCKDHB BCL2 BCL2L12 BDKRB1 BECN1 BEND3 BEX1 BIN3 BIRC5 BLM BMS1 BNIP3L BNIPL BOLA3 BOP1 BORCS5 BPNT2 BRD7 BRI3BP BRIX1 BRMS1 BTD BTG2 BTRC BUB1 BUB1B BYSL BZW2 C1QC C1QTNF4 C1RL C2 C4A C5 C5AR1 CA12 CA4 CA9 CABLES2 CABYR CACNA1F CACNA2D4 CACYBP CAD CALCOCO1 CALML3 CALML5 CAMK1D CAMK2D CAMK2G CAMLG CAPN11 CAPN8 CAPZA2 CARD10 CARD18 CARD9 CARS1 CASD1 CASP10 CASP3 CASP5 CASP9 CASQ2 CASTOR1 CAVIN2 CBR4 CBX2 CBX5 CBX7 CCDC12 CCDC124 CCDC146 CCDC148 CCDC157 CCDC160 CCDC191 CCDC24 CCDC25 CCDC28A CCDC59 CCDC66 CCDC74A CCDC74B CCDC86 CCDC91 CCL7 CCL8 CCNA2 CCNB1 CCNB1IP1 CCNB2 CCNDBP1 CCNE1 CCNE2 CCNF CCNG1 CCNG2 CCNYL1 CCPG1 CCT2 CCT3 CCT4 CCT6B CD163 CD1C CD1E CD2BP2 CD300A CD300LG CD44 CD47 CD55 CD68 CD84 CDC123 CDC16 CDC20 CDC25A CDC25C CDC45 CDC50A CDC6 CDCA2 CDCA3 CDCA4 CDCA5 CDCA7 CDCA8 CDCP1 CDH2 CDH3 CDHR3 CDK1 CDK12 CDK2 CDK2AP2 CDKN1B CDKN3 CDON CDR2L CDRT4 CDT1 CEBPB CEBPG CELSR2 CENPA CENPE CENPF CENPI CENPK CENPL CENPM CENPN CENPO CENPP CEP152 CEP162 CEP170 CEP55 CETN2 CFAP184 CFAP221 CFAP36 CFAP53 CFAP70 CFB CFL1 CGNL1 CHAD CHAF1A CHAF1B CHCHD5 CHCHD6 CHDH CHEK1 CHI3L2 CHIC2 CHMP4B CHPT1 CHRD CHRNB1 CHST10 CHST15 CHST8 CHTF18 CIAO2B CIAPIN1 CIB2 CIP2A CIPC CIRBP CIRSR CKAP2L CKAP4 CKAP5 CKS2 CLCC1 CLDN11 CLDN12 CLDN20 CLEC10A CLGN CLIC6 CLINT1 CLK1 CLK4 CLN5 CLRN3 CLTCL1 CLUL1 CLYBL CMPK2 CMYA5 CNIH2 CNNM1 CNNM2 CNOT1 CNOT3 CNOT7 COL13A1 COL14A1 COL16A1 COL4A1 COL4A2 COL4A5 COL6A6 COMMD2 COMT COMTD1 COQ10A COQ3 COQ7 COQ9 COX6C COXFA4L2 CPA1 CPD CPEB2 CPEB3 CPLX1 CPM CPNE1 CPNE2 CPT1A CRBN CRISPLD1 CROCC CROT CRTAP CRY2 CRYBG2 CRYZ CRYZL1 CS CSE1L CSNK1D CSNK2A1 CSNK2A2 CSNK2B CST3 CST6 CSTB CTCF CTDSPL CTF1 CTNNBL1 CTSA CTSO CTTN CUL5 CUX1 CWF19L2 CX3CR1 CXCL10 CXCL14 CXCL17 CXCL8 CXCR4 CYB561D2 CYB5A CYB5D1 CYB5D2 CYBRD1 CYC1 CYFIP2 CYP2D6 CYP2R1 CYP4F22 CYP4V2 CYP4X1 DACH1 DACT3 DAPK1 DBN1 DBNDD1 DBNDD2 DCAF16 DCAF4 DCAF7 DCAKD DCBLD1 DCDC2 DCLK1 DCP2 DCTN4 DDAH1 DDIT3 DDIT4 DDN DDO DDX17 DDX19A DDX27 DDX31 DDX41 DEAF1 DELE1 DENND2D DEPDC1 DEPDC1B DERL1 DHCR7 DHFR2 DHRS12 DHRS3 DHTKD1 DHX38 DIAPH3 DICER1 DIP2A DIRAS3 DIS3L DISP1 DIXDC1 DKC1 DLGAP4 DLGAP5 DLL3 DLX5 DMAC2L DMRT1 DMTF1 DNA2 DNAAF11 DNAAF19 DNAAF5 DNAH1 DNAH11 DNAH6 DNAH7 DNAH9 DNAI3 DNAI4 DNAI7 DNAJB11 DNAJB9 DNAJC12 DNAJC27 DNAJC4 DNAJC5 DNAJC9 DNALI1 DNASE1 DNASE1L3 DNLZ DNM1L DNMT3B DNTTIP1 DOC2A DOCK6 DOLK DONSON DPH3 DPM2 DPM3 DPP3 DRC12 DRC2 DRC3 DSCC1 DSN1 DTD1 DTL DTYMK DUS4L DUSP16 DUSP28 DUX4 DVL3 DYNC2H1 DYNC2I1 DYNC2I2 DYNC2LI1 DYNLRB2 DYNLT3 DYRK2 DYSF E2F2 E2F3 E2F4 E2F7 E2F8 EBP ECE2 ECHDC2 ECT2 EDEM1 EDN1 EEA1 EEF1AKMT1 EEF2 EEIG2 EFCAB6 EFCAB7 EFHB EFHC1 EGFR EGLN1 EIF2S2 EIF4E2 EIF4E3 EIF4EBP1 EIF4G1 EIF6 ELAC1 ELAPOR1 ELAPOR2 ELF3 ELF4 ELK4 ELMO2 ELOA ELOC ELOVL2 ELOVL5 ELP2 ELP3 EME1 ENC1 ENO1 ENOSF1 ENTR1 ENY2 EPHX2 EPM2AIP1 EPS15 EPSTI1 ERCC3 ERCC6L ERLIN2 ERMAP ERO1A ESM1 ESPL1 ESR1 ESRP1 ESRRA ESS2 ETFA ETFB ETFRF1 EVL EXO1 EXOG EXOSC2 EXOSC4 EXT1 EYA2 EYA3 EZH2 F12 F2RL1 F2RL2 FAAH FAAH2 FABP5 FADS2 FAM110A FAM110B FAM120A FAM120AOS FAM133B FAM13A FAM13B FAM149A FAM185A FAM8A1 FAM91A1 FANCB FANCD2 FANCE FANCI FANK1 FASTKD4 FASTKD5 FBLN1 FBP1 FBXL16 FBXL20 FBXL3 FBXL5 FBXL6 FBXO15 FBXO16 FBXO28 FBXO36 FBXO4 FBXO5 FBXW2 FBXW4 FCER1A FCGBP FCHO1 FCN2 FDX1 FEM1B FEN1 FGD3 FGF10 FGF20 FGF21 FGFR4 FGGY FHIP2B FHIT FHOD1 FIBP FIS1 FKBP1A FLNB FLRT2 FLT3 FLVCR2 FMNL3 FMO5 FMOD FN1 FNDC3A FNDC5 FOXA1 FOXM1 FPGT FPR3 FRZB FSCN1 FSD1 FSHB FSIP1 FST FTL FUCA1 FUCA2 FUT3 FUT8 FXR1 FYCO1 G3BP1 G6PD GABARAP GABBR2 GABPB1 GAD1 GADD45G GAL GAL3ST4 GALT GAMT GAPDH GAPT GARRE1 GAS2L3 GAS7 GASK1A GASK1B GATA3 GATAD1 GATAD2A GATC GCH1 GCHFR GCLC GDAP1 GDPD5 GEMIN8 GET4 GFUS GGA2 GGCX GHDC GINS2 GINS3 GINS4 GJA1 GLA GLOD4 GLRB GLS2 GLT8D1 GLUD1 GLYATL2 GMPR GMPR2 GMPS GNAI1 GNAS GNAT3 GNB1L GNG7 GNPDA2 GNPTG GOLPH3L GOT1 GP2 GPAA1 GPI GPIHBP1 GPR107 GPR161 GPR19 GPR4 GPR50 GPRC5A GPRC5B GPRIN1 GPSM2 GRAMD1C GRB7 GREB1 GREB1L GREM1 GRHL2 GRIA1 GRINA GRK4 GRK6 GRPR GSDMB GSDMC GSK3B GSTK1 GSTM1 GSTM2 GSTM3 GSTM4 GSTZ1 GTF3C2 GTF3C5 GTPBP4 GTSE1 GUCA1A GUCA1B H1-5 H2AC7 H2AX H2AZ1 H4C16 H6PD HACL1 HAMP HAPLN3 HASPIN HAUS8 HBP1 HCFC1R1 HDAC11 HDAC2 HDC HDGF HDHD2 HDHD5 HEATR5B HEBP1 HELLS HEMK1 HEXIM2 HHAT HHEX HIBADH HIGD1A HINT3 HIVEP1 HJURP HK2 HK3 HLX HMBOX1 HMGA1 HMGB2 HMGB3 HMGCL HMMR HNMT HNRNPAB HNRNPC HOXA2 HOXA9 HOXB13 HOXC13 HPDL HPN HPS1 HPS5 HPSE HRK HS3ST1 HS3ST5 HSD17B4 HSD17B8 HSF1 HSP90AA1 HSP90AB1 HSPA12B HSPA14 HSPBP1 HSPD1 HTATIP2 HYI IBSP IBTK IDH2 IDH3B IDUA IER5L IFI27L2 IFI30 IFIT3 IFT140 IFT38 IFT57 IFT74 IFT88 IGDCC4 IGF1 IGF1R IGF2R IGFALS IGFBP4 IGFBP6 IGFBPL1 IGSF22 IL17D IL17RB IL20RA IL20RB IL2RA IL4I1 IL6ST IMMP2L IMP3 IMPDH2 INCENP INF2 INSIG1 INTS10 INTS9 IP6K1 IPO4 IPO9 IQCH IQCK IQCN IQGAP3 IQUB IREB2 IRS1 ISCU ISOC2 ITGA1 ITGA10 ITGA5 ITGB3BP ITM2A ITPR1 ITPRIP IWS1 IYD JAKMIP3 JMJD6 JMJD8 JPT1 KARS1 KBTBD3 KCNC2 KCND2 KCNE4 KCNG1 KCNJ11 KCNJ8 KCNK1 KCNK12 KCNK6 KCTD1 KCTD15 KCTD18 KCTD3 KCTD5 KDELR2 KDM4B KERA KHSRP KIAA0040 KIAA0232 KIF11 KIF12 KIF13B KIF14 KIF15 KIF16B KIF18A KIF20A KIF20B KIF21A KIF23 KIF2A KIF2C KIF4A KIF5C KIFC1 KIR3DL3 KL KLF11 KLF6 KLHDC2 KLHDC9 KLHL5 KLHL8 KLHL9 KLRG2 KMT5A KNL1 KNTC1 KPNA1 KPNA2 KPNA4 KRCC1 KREMEN2 KRT4 KRT6A KRT7 KRT80 KRT81 KRT86 KYAT3 LAD1 LAG3 LAGE3 LAMA2 LAMA3 LANCL1 LAPTM4B LARP1 LCLAT1 LCN12 LCN2 LCT LDHA LEPROTL1 LGALS9 LGMN LHFPL2 LHX2 LIFR LIG1 LILRA5 LIMS1 LIN9 LIPT1 LMNB1 LMNB2 LMO2 LNPEP LONRF2 LONRF3 LOX LPAR1 LPAR3 LPAR6 LPP LRBA LRG1 LRGUK LRIG1 LRIG3 LRP2 LRP8 LRRC23 LRRC3 LRRC46 LRRC56 LRRC8A LRRFIP2 LRRIQ3 LRRN3 LSG1 LSR LSS LTBR LTC4S LY6E LYAR LYPD6 LYPD6B LYRM1 LZTFL1 MACF1 MAD2L1 MAF1 MAGEA6 MAGI3 MAL2 MAMDC2 MAN2A2 MAN2B2 MAOA MAP1B MAP1S MAP2K1 MAP2K4 MAP2K7 MAP3K1 MAPDA MAPK14 MAPRE1 MAPRE2 MAPT MARCO MARF1 MARK2 MAST4 MASTL MAVS MCEE MCM10 MCM2 MCM3 MCM4 MCM5 MCM6 MCM7 MDH1B ME2 ME3 MED10 MED13L MED21 MED27 MED28 MED30 MED6 MEF2A MEF2D MEGF9 MELK MEMO1 MEN1 MEOX1 METAP1 METTL1 MFAP4 MFSD2A MFSD8 MGAT1 MGAT4B MIB1 MIER1 MINAR1 MINDY1 MIPOL1 MIS12 MITD1 MKI67 MKLN1 MKRN1 MKX MLEC MLH1 MLPH MLXIPL MMP11 MMP12 MMP15 MMP9 MND1 MORC2 MORN3 MPHOSPH8 MPPE1 MPRIP MRFAP1L1 MRM2 MRPL11 MRPL12 MRPL13 MRPL14 MRPL18 MRPL2 MRPL57 MRPS12 MRPS17 MRPS18A MRPS24 MRPS30 MRPS5 MRPS9 MRTFB MS4A14 MSH6 MSL3 MSRA MST1 MT2A MTBP MTERF1 MTERF2 MTERF3 MTFR1 MTHFD1 MTHFD1L MTHFD2 MTHFR MTMR9 MTPAP MTUS1 MVD MX2 MXD3 MXD4 MYADM MYB MYCBP MYL5 MYO19 MYO5B MYO5C MYO6 MYOC MYOF MYOM1 MYORG MYOZ3 MZF1 N4BP2L1 NAA10 NAA15 NAA38 NAB1 NACC2 NANOS3 NAPEPLD NAPG NARF NAT1 NAV3 NBPF3 NBPF6 NCAPD2 NCAPD3 NCAPG NCAPG2 NCAPH2 NCBP2 NCOA3 NCOA4 NCOA7 NDC80 NDFIP1 NDP NDRG1 NDUFA12 NDUFV2 NEDD4L NEFH NEIL1 NEIL2 NEIL3 NEK1 NEK10 NEK11 NEK2 NEMP1 NENF NETO2 NFIX NFKB1 NFKBIB NHLRC3 NIBAN2 NICN1 NINJ1 NIP7 NIPAL1 NIPAL2 NIPSNAP2 NISCH NKIRAS2 NLRX1 NME3 NME5 NMNAT3 NMU NOC4L NOLC1 NONO NOP16 NOP2 NOP53 NOP56 NOSTRIN NPAS1 NPL NPRL2 NPY1R NR2C2 NR2E3 NRBF2 NRIP1 NRIP2 NRM NRXN2 NSDHL NSMCE2 NSMCE4A NSUN2 NT5DC1 NT5DC2 NT5M NTAQ1 NTN4 NTRK2 NUB1 NUCB2 NUDT1 NUDT16 NUDT18 NUDT19 NUDT2 NUDT3 NUDT5 NUF2 NUP107 NUP153 NUP155 NUP188 NUP205 NUP50 NUP62 NUP85 NUP93 NUSAP1 NUTF2 NXNL1 NXNL2 NXPH3 NXPH4 OAS3 OCIAD1 ODAD3 ODAD4 ODF2 OGFOD1 OGN OGT OIP5 OLFM1 OMA1 OMD ONECUT2 OPRL1 OPRPN ORAI3 ORMDL1 OSBPL1A OSCAR OSCP1 OSM OTUB1 OTUD6B P2RX4 P2RY13 P2RY6 P3H2 P4HA1 P4HA2 P4HTM PABIR1 PABPC1 PAK1IP1 PAK4 PALM PAQR3 PARK7 PARP11 PARP16 PARP2 PARP3 PAWR PBK PBX3 PCBD2 PCDH17 PCDHA11 PCF11 PCM1 PCNX3 PCP2 PCSK4 PDCD4 PDCD5 PDE1A PDE6B PDE7A PDE7B PDGFB PDGFD PDGFRL PDHA1 PDHB PDIA6 PDLIM7 PDS5B PDSS1 PDZK1 PDZRN3 PELO PER2 PEX11B PEX11G PEX26 PFDN5 PFKL PFKP PFN1 PGAM1 PGAM5 PGAP1 PGAP2 PGF PGGHG PGK1 PGPEP1 PGR PHC3 PHF11 PHF19 PHF21B PHF23 PHF3 PHF7 PHGDH PHGR1 PHLDA1 PHLDA2 PHOSPHO2 PHYHD1 PIBF1 PIF1 PIGB PIGN PIGV PIH1D2 PIK3IP1 PILRA PIMREG PINK1 PIP PIR PITPNB PITPNC1 PITPNM1 PITX1 PJA2 PJVK PKIB PKMYT1 PLA2G15 PLA2G1B PLA2G2A PLA2G7 PLAAT1 PLAGL2 PLAT PLAU PLAUR PLB1 PLCB4 PLCD1 PLCH1 PLCL1 PLEKHH3 PLIN2 PLK1 PLK4 PLPP6 PLSCR1 PLSCR4 PLTP PLXNA3 PLXNB3 PMAIP1 PMPCB PNP PNPLA4 PNPLA8 PNPO PNRC2 POC1A POLA2 POLD1 POLE2 POLQ POLR1C POLR2C POLR2D POLR2H POLR2L POLR3A POLR3GL POLR3H POMGNT1 PON2 POP1 POR PPARD PPARGC1B PPFIA1 PPIL1 PPIL3 PPIL6 PPM1G PPM1J PPM1M PPP1CA PPP1R10 PPP1R13L PPP1R14B PPP2R2A PPP2R5D PPP3CB PPP3CC PPP3R1 PPRC1 PRAG1 PRAME PRC1 PRCP PRDM13 PRELID1 PRELID3B PREP PREX1 PRIM2 PRKAR1B PRKCQ PRKX PRPF31 PRPF40A PRR11 PRR7 PRSS23 PSD3 PSD4 PSMA2 PSMA7 PSMB4 PSMB5 PSMB7 PSMD1 PSMD12 PSMD2 PSMD3 PSMD7 PSME4 PSMG3 PSRC1 PSTK PTDSS1 PTGER3 PTGES2 PTGS1 PTP4A3 PTPN14 PTPRT PTPRU PTRH2 PTTG1 PUF60 PURA PUS1 PUS3 PWP1 PXDNL PXK QDPR QPRT QSOX2 R3HCC1 RAB17 RAB18 RAB2A RAB31 RAB37 RAB3B RABEP1 RABGEF1 RAD21 RAD50 RAD51 RAD51AP1 RAD54B RAD54L RAE1 RAF1 RAI2 RALGAPA1 RALGAPB RALY RAMP3 RANBP1 RANBP6 RAP2A RASAL1 RAX2 RBBP6 RBBP8 RBBP9 RBKS RBL1 RBM15B RBM18 RBM20 RBM28 RBM42 RBM47 RBM5 RBMS1 RBMX RBP5 RC3H2 RCBTB1 RCE1 RCOR2 RCOR3 RDH16 RECQL4 REEP1 REEP5 REEP6 REL RER1 RERE RERG RFC3 RFC4 RFWD3 RGS11 RGS16 RGS22 RGS4 RGS5 RHBDL1 RHOBTB2 RIC3 RILPL2 RIPK2 RIPK4 RIT1 RLN1 RLN2 RMND5A RNASE1 RNASE2 RNASEH2A RND2 RNF126 RNF135 RNF14 RNF141 RNF145 RNF152 RNF215 RNF217 RNF24 RNF32 RNFT2 ROPN1L RORC RPA2 RPGR RPL11 RPL22 RPL27 RPL3 RPL39L RPL8 RPLP1 RPN1 RPP21 RPP25 RPP40 RPRM RPS13 RPS14 RPS15 RPS27L RPS28 RPS3A RPS4X RPS6KA4 RPS6KB2 RPUSD3 RPUSD4 RRAGB RRM2 RRP12 RRP1B RRP7A RRS1 RSAD2 RSBN1 RSBN1L RSPH1 RSRC1 RTL8A RTN1 RTN4 RTN4RL1 RUNDC1 RUNX1 RUNX1T1 S100A11 S100A8 S100A9 S100P SAC3D1 SACK1A SACK1B SACK1D SACM1L SAE1 SALL2 SAMD1 SAMD4A SAMD4B SARAF SAT2 SAXO2 SCARA3 SCARA5 SCN2B SCNN1D SCRIB SCRN2 SCUBE2 SDCBP2 SDS SEC14L1 SEC14L2 SEC22A SEC61A2 SEC62 SELP SEMA3B SEMA3C SEMA3G SEMA6A SEMA7A SEMG1 SENP5 SERINC5 SERP2 SERPINA1 SERPINA3 SERPINA5 SERPINA6 SERPINB1 SERPINE1 SERPINH1 SESN1 SET SETBP1 SETDB2 SETMAR SF3B3 SFMBT1 SFXN2 SFXN5 SGK3 SGMS2 SGO1 SGO2 SGSM2 SH3BGRL2 SH3BGRL3 SH3D19 SH3RF2 SHARPIN SHB SHISAL1 SHMT2 SHQ1 SIAH2 SIDT2 SIGLEC1 SIGLEC9 SIK3 SIRT1 SIX1 SIX2 SIX4 SKA1 SKA2 SKA3 SKAP1 SKP1 SKP2 SLAMF8 SLC10A3 SLC11A1 SLC13A3 SLC16A10 SLC16A3 SLC16A5 SLC16A9 SLC19A1 SLC1A4 SLC1A5 SLC22A25 SLC22A5 SLC24A1 SLC25A1 SLC25A12 SLC25A19 SLC25A20 SLC25A35 SLC25A43 SLC25A5 SLC26A3 SLC27A1 SLC27A2 SLC29A2 SLC29A4 SLC2A3 SLC2A4RG SLC2A5 SLC30A9 SLC31A1 SLC35A2 SLC35B1 SLC35B2 SLC35C1 SLC35H1 SLC37A1 SLC38A10 SLC38A12 SLC39A4 SLC39A6 SLC3A2 SLC40A1 SLC41A1 SLC43A3 SLC49A3 SLC4A11 SLC4A7 SLC5A3 SLC5A6 SLC68A1 SLC6A1 SLC6A16 SLC71A2 SLC7A2 SLC7A4 SLC7A5 SLC7A8 SLC9A2 SLIT2 SLMAP SLTM SLURP1 SMAD5 SMAD6 SMAGP SMARCA2 SMARCB1 SMARCD3 SMC2 SMC4 SMG7 SMOC2 SMOX SMTN SMYD2 SNAP23 SNAPC2 SNCAIP SNRK SNRNP200 SNRPA SNRPA1 SNRPB SNRPB2 SNRPC SNRPF SNX1 SNX8 SOD2 SORBS3 SOS1 SOX11 SPA17 SPAG5 SPAG9 SPARCL1 SPART SPATA18 SPATA4 SPATA6 SPATA7 SPATS2 SPC24 SPC25 SPG11 SPHK1 SPINK4 SPINT1 SPOPL SPP1 SPRR1A SPRR3 SPRY4 SPTBN2 SPTBN4 SQLE SRC SRD5A1 SREBF1 SRGAP2 SRGAP3 SRM SRPK1 SRPK2 SRR SRXN1 SS18L2 SSH1 ST3GAL1 STARD13 STARD3 STARD3NL STAT5A STAT5B STAU1 STC2 STEAP2 STH STIL STIP1 STK17B STK26 STK3 STK35 STMN1 STOX1 STRADB STRN4 STX12 STX1A SUB1 SUCLG2 SULF2 SUMF1 SUMF2 SUOX SURF6 SUSD3 SUV39H1 SYF2 SYNC SYT6 SYT9 SYTL1 SYTL4 TACC3 TACO1 TAF2 TAF4 TAF9B TAGLN2 TAL2 TALDO1 TAPBPL TAPT1 TARS1 TAT TBC1D14 TBC1D22B TBC1D24 TBC1D7 TBC1D9 TBPL1 TBX3 TBXA2R TCERG1 TCF19 TCF3 TCL1B TCP1 TCP11L1 TCTA TCTN1 TDG TEAD4 TEKT3 TENT2 TENT4A TENT5B TENT5C TESK1 TET1 TEX10 TEX264 TFPT TFRC TGFA TGFBI TGFBR3 TGIF2 TGOLN2 TH THNSL2 THOC3 THUMPD1 THYN1 TIGD2 TIGD6 TIMELESS TIMP4 TK1 TK2 TKT TLCD1 TLCD5 TLE1 TLK1 TLK2 TLR3 TM2D3 TMBIM4 TMC6 TMEM101 TMEM106B TMEM115 TMEM116 TMEM125 TMEM131L TMEM132A TMEM138 TMEM144 TMEM156 TMEM165 TMEM167B TMEM170A TMEM177 TMEM185B TMEM208 TMEM218 TMEM219 TMEM223 TMEM25 TMEM26 TMEM40 TMEM42 TMEM50A TMEM50B TMEM53 TMEM59 TMEM60 TMEM91 TMEM97 TMEM9B TMPO TMPRSS3 TMPRSS6 TMSB10 TMSB15B TMT1B TMUB2 TMX3 TNFRSF14 TNFRSF21 TNN TNNC2 TNS2 TOGARAM1 TOLLIP TOMM40 TOMM7 TOP2A TOR1AIP2 TOR1B TOX4 TPCN2 TPD52L2 TPI1 TPRA1 TPRG1 TPT1 TPX2 TRAF3IP2 TRAF4 TRAF5 TRAK1 TREM1 TRIB2 TRIB3 TRIM4 TRIM45 TRIM8 TRIP13 TRNAU1AP TRNP1 TROAP TRPV6 TSPAN31 TSPAN7 TSPOAP1 TSPYL6 TTC12 TTC19 TTC36 TTC38 TTC39C TTC8 TTF2 TTK TTLL7 TTYH3 TUBA1A TUBA1B TUBA1C TUBA3D TUBA3E TUBB TUBB2B TUBG2 TUSC2 TXLNA TXN TXNDC15 TXNIP TXNL4A TXNRD1 TYMS U2AF2 UBA7 UBAP2 UBE2B UBE2C UBE2D4 UBE2E2 UBE2O UBE2T UBE2V2 UBE3A UBE4B UBL3 UBQLN1 UBQLN3 UBXN10 UBXN11 UBXN2A UBXN4 UBXN7 UCK2 UCKL1 UFD1 UFSP2 UGCG UHRF1 ULBP1 ULK2 UMODL1 UNC50 UNC93B1 UNG UPF2 UPF3A UPP1 UROD USP10 USP30 USP39 USP47 USP6NL VAC14 VAMP2 VANGL1 VAPA VARS1 VASH1 VASN VASP VEGFA VENTX VGF VILL VIPR2 VKORC1L1 VMA22 VPS11 VPS13B VPS36 VPS37A VPS37B VPS50 VPS72 VRK1 VTCN1 VWA5A WARS1 WARS2 WASF2 WASL WBP4 WDR12 WDR13 WDR19 WDR31 WDR35 WDR4 WDR43 WDR45 WDR53 WDR6 WDR62 WNT4 WNT7B XBP1 XIRP1 XKR8 XPC XPNPEP1 XPO5 XPOT XRCC3 YARS1 YBX1 YBX2 YDJC YEATS2 YIPF1 YPEL3 YTHDC2 YTHDF1 YWHAQ YWHAZ ZBED4 ZBTB16 ZBTB20 ZBTB4 ZBTB47 ZC3H12B ZC3H14 ZC3H18 ZC3H3 ZCCHC24 ZCRB1 ZCWPW1 ZCWPW2 ZDHHC12 ZDHHC13 ZDHHC9 ZFP2 ZFP30 ZFP64 ZFYVE26 ZIC2 ZKSCAN2 ZMYM4 ZMYM6 ZMYND10 ZMYND11 ZMYND12 ZMYND15 ZMYND19 ZNF175 ZNF177 ZNF18 ZNF19 ZNF20 ZNF214 ZNF219 ZNF230 ZNF25 ZNF274 ZNF287 ZNF302 ZNF311 ZNF33A ZNF33B ZNF385B ZNF395 ZNF415 ZNF425 ZNF43 ZNF446 ZNF484 ZNF516 ZNF540 ZNF559 ZNF564 ZNF589 ZNF596 ZNF608 ZNF621 ZNF658 ZNF671 ZNF680 ZNF684 ZNF688 ZNF689 ZNF695 ZNF7 ZNF707 ZNF721 ZNF763 ZNF770 ZNF787 ZNF791 ZNF792 ZNF823 ZNF83 ZNF875 ZNF93 ZNHIT1 ZSWIM4 ZWILCH ZWINT

Column: 41598_2019_47440_MOESM3_ESM.xlsx-Table_S2c-227_genes_whose_expressions_are_significantly_positive_correlated_with_experimental_migration_values_in_40_cell_lines
Caption: Supplementary Table S2
Genes (226): ACTN1 ADAM12 ADAM17 ADCY7 ADGRF4 ADGRL2 ADGRL3 ADORA2B AHR AK2 AK5 AKAP13 ANKRD7 ANXA1 ANXA2 ARHGEF10 AXL BCAR1 BCL10 BIRC3 BMAL2 BNC1 BRD4 CACNB2 CARM1 CAV1 CAV2 CAVIN1 CD44 CDC14B CDC7 CDKL1 CKS2 CORO1C CRIPT CUL4B CXCL1 CXCL2 DGUOK DNM1 DOCK6 DTX3L DUSP19 E2F7 EDNRA EGFR ELF4 ELK3 EN1 ENO1 EPHA2 EPHA6 EPHB2 ETS1 ETS2 EYA3 F2R F2RL1 F2RL2 FBXL12 FBXO11 FER FHOD3 FLI1 FLNA FOSL1 FOSL2 FOXQ1 FSCN1 FUBP1 G6PC2 GNG10 GNG11 GNG12 GNG2 GPR78 GPR87 GTF2B GTF2F2 HDAC9 HERC5 HMGA1 HOXA1 HOXA10 HOXA7 HOXA9 HRH1 HRH4 HTR1D IFI16 ILF3 INPP1 IQGAP1 IRAK2 ISL2 ITGA3 ITGA5 ITGB1 ITGB3BP ITGB8 ITGBL1 JAK1 JUN KHDRBS1 LBH LRRK1 LYN MAP3K14 MAP4K4 MAP4K5 MAPK1 MARCKS MEF2A MEOX1 MET MMP14 MMP2 MSN MYH9 MYO10 MYO1B NAB1 NECAP2 NECTIN3 NEXN NFAT5 NFE2L3 NFIL3 NFKB1 NLRC5 NMI NR3C1 NR6A1 NRAS NRP1 NT5E NUDT15 PDGFRB PDLIM1 PFKP PFN1 PFN2 PHF19 PHTF1 PICALM PIM1 PJA1 PLA2G4A PLAGL1 PLAUR PLD1 PLPP1 PLS3 PML POU4F3 PPARG PPP1R3C PPP2R3A PPP3R1 PPP4R1 PRKAA1 PTK7 PTPN2 PTPRC PTPRG PTPRH PTPRR PXN RALB RAP2B RASA1 RC3H2 RFPL1 RGS2 RGS20 RHOQ RIOK3 RNF7 RRAS RUNX2 RUVBL1 RYK SDCBP SEMA3A SH3RF2 SIM1 SMAD3 SMARCA1 SMURF2 SOCS3 SOCS5 SPRY2 SPTAN1 SPTBN1 STAT1 STAT4 STK10 STK17A SUPT3H TAF1A TAF2 TAX1BP3 TGFBR2 TLE4 TLR1 TLR3 TLR6 TMSB10 TNFAIP3 TPM2 TPM4 TRIM28 TRIM7 TRIO TRIP10 UBE2E3 UHRF2 USP11 USP33 VCL VEGFC VIM VRK2 WASF2 YBX1 ZBTB38

Column: 41598_2019_47440_MOESM3_ESM.xlsx-Table_S2c-248_genes_whose_expressions_are_significantly_negatively_correlated_with_experimental_migration_values_in_40_cell_lines
Caption: Supplementary Table S2
Genes (247): ACVR1B ADAM15 ADCY2 ADCY6 ADCYAP1R1 ADNP ADRA2C ANKRD6 AP2S1 ARHGEF11 ARID1B ARID2 ARRB1 ASB8 ASH1L BAHD1 BCOR BLNK BPNT1 CACNA1D CACNA1I CACNA2D2 CACNB3 CARD14 CBLL2 CBX4 CCR6 CDKN1B CEBPA CHN2 CIAO1 CISH CKMT2 COQ8B CORO1B CREB3L4 CTDSP1 CUL3 CX3CR1 DGKQ DLG2 DLX3 DMPK DNAJB9 DUSP23 DUSP4 DYRK1A E4F1 EDN2 ELF2 ELK1 ELL3 EPHB3 EPN3 ERBB2 ERBB3 FBXL22 FBXO15 FBXO41 FBXO46 FBXW12 FBXW5 FBXW7 FGFR2 FGFR4 FLT3 FOXA1 FOXH1 FZD1 GAB1 GAK GATA1 GK GNG13 GPR160 GPRC5C GPRC5D GRK1 GRM8 HAX1 HDAC11 HERC1 HES6 HIPK3 HK1 HLF HMG20B HOXC10 HOXC13 HOXC9 HR HRC HUNK ID2 IGHMBP2 IRF2BP1 IRX3 IRX5 ITGB7 ITPK1 ITPKC JADE3 JMJD4 KALRN KCNH2 KCNJ9 KIAA0319L L3MBTL2 LATS1 LHX4 LIMK2 MAP4K1 MAPK8IP2 MAPK9 MAPKAPK5 MCF2L MDM2 MDM4 MGRN1 MID2 MOS MPP3 MSX2 MUSK MYB MYCN MYOD1 NCOA1 NCOA2 NECAP1 NEK4 NEO1 NEUROD2 NFYB NHERF1 NME3 NR2F6 NR4A1 NRL NTSR2 NUDT12 NUDT4 ONECUT1 PACSIN1 PAK4 PARD6B PAX2 PAX9 PBX1 PDPK1 PFKFB1 PGR PGRMC2 PHKA2 PIK3C2B PLA2G12A PLCB4 PLXNB1 PMVK POLR3E PPFIA3 PPFIBP2 PPM1H PPP1R12B PPP1R15B PPP1R1B PPP1R3D PPP1R7 PPP2R2C PPP2R5A PPP3CB PQBP1 PREX1 PROX1 PTPRN RAB17 RAB25 RAB40C RAB4A RAB5C RARA RAX RET RHOB RHOH RHPN1 RNF103 RNF130 RNF14 RNF185 ROR2 RORA RORC RPS6KC1 RYBP SACM1L SCAND1 SERTAD3 SIRT2 SMARCD2 SMARCE1 SOX13 SPDEF SPSB4 SSBP2 STK35 STK36 SUV39H1 TACR2 TBK1 TBX22 TCEA3 TESK1 TFAP2A TFAP2C THRA THTPA TMF1 TNK1 TOB1 TP53RK TRIM3 TRIM42 TRIM62 TRPS1 TULP1 TULP4 UBE2Q1 UBOX5 UHMK1 USP27X USP38 VAV3 VIPR1 WAS XBP1 ZBTB16 ZNF138 ZNF142 ZNF180 ZNF217 ZNF253 ZNF396 ZNF398 ZNF500 ZNF92 ZNRF2

Column: 41598_2019_47440_MOESM4_ESM.xlsx-Table_S3a-Migration_model_genes_from_positive_coefficients_selected_by_CellToPhenotype_predictors; 41598_2019_47440_MOESM4_ESM.xlsx-Table_S3e-Unnamed_1
Caption: Supplementary Table S3
Genes (19): ACTR2 B4GALT2 CASP9 CAVIN2 COL13A1 DACT3 GRAMD1C KBTBD3 KHSRP LAMA2 MAP2K7 NRXN2 PSD3 RTN4 STAT5A TAF2 TMEM106B TSPOAP1 TSPYL6

Column: 41598_2019_47440_MOESM4_ESM.xlsx-Table_S3b-Migration_model_genes_from_negative_coefficients_selected_by_CellToPhenotype_predictors
Caption: Supplementary Table S3
Genes (37): AMD1 ATG4B ATP6AP2 ATP6V0E2 CARD9 CD1C CFAP53 CSTB CX3CR1 EBP FAM185A GABBR2 GAPT GLA GSTK1 KCND2 KIF5C KRT81 LRRN3 LTBR MRFAP1L1 MST1 MXD3 MYORG NUB1 PDHA1 PLEKHH3 PPIL6 RAI2 SLC22A5 SLC35A2 TACC3 TAT TSPAN7 UBE2B WDR45 ZNF721

Column: 41598_2019_47440_MOESM4_ESM.xlsx-Table_S3c-Proliferation_model_genes_from_positive_coefficients_selected_by_CellToPhenotype_predictors
Caption: Supplementary Table S3
Genes (30): ARHGEF12 CD300LG CDON CWF19L2 E2F7 ESM1 FCER1A HDAC2 IFT88 KHSRP MAGEA6 MAP2K7 MFAP4 MRPL2 MTHFD1L NR2C2 NT5DC2 NUTF2 PCDH17 PDIA6 QSOX2 RPS15 RPUSD3 RUNX1T1 SCARA5 SIX1 SNRPA SPART STAT5B USP10

Column: 41598_2019_47440_MOESM4_ESM.xlsx-Table_S3d-Proliferation_model_genes_from_negative_coefficients_selected_by_CellToPhenotype_predictors; 41598_2019_47440_MOESM4_ESM.xlsx-Table_S3h-Unnamed_1
Caption: Supplementary Table S3
Genes (25): ABAT ADCK2 BAIAP2L1 CST6 DYNC2I1 GAPDH GSK3B GSTK1 HHAT KRCC1 MLPH NRIP1 PJVK PNPLA4 RAI2 RLN2 SCNN1D SEC14L2 SEMA3C SLC9A2 SUSD3 TAPBPL TESK1 THNSL2 UFD1

Column: 41598_2019_47440_MOESM4_ESM.xlsx-Table_S3f-Unnamed_1
Caption: Supplementary Table S3
Genes (39): AMD1 ATG4B ATP6AP2 ATP6V0E2 CARD9 CD1C CFAP53 CSTB CX3CR1 EBP FAM185A GABBR2 GAPT GLA GSTK1 KCND2 KIF5C KRT81 LIAT1 LRRN3 LTBR MRFAP1L1 MST1 MXD3 MYORG NUB1 PDHA1 PLEKHH3 PPIL6 RAI2 SLC22A5 SLC35A2 TACC3 TAT TCIM TSPAN7 UBE2B WDR45 ZNF721

Column: 41598_2019_47440_MOESM4_ESM.xlsx-Table_S3j-Migration-suppressive_genes_siRNA_analysis
Caption: Supplementary Table S3
Genes (50): ADAM15 AHR ARHGEF11 BCL10 BPNT1 CBLL2 CDKN1B CORO1B CX3CR1 DLG2 DLX3 DMPK EDNRA FBXW7 FOSL2 FSCN1 FZD1 GPRC5C HR HRH1 IQGAP1 IRF2BP1 ISL2 ITGA3 ITGB1 ITGBL1 ITPK1 ITPKC KHDRBS1 KIAA0319L LHX4 NECTIN3 NFIL3 NFKB1 PAX9 PHF19 PLAGL1 POU4F3 PREX1 PRKAA1 RAB25 RHOB RNF103 SUV39H1 TMSB10 TOB1 TRIM28 TRIM7 USP11 VCL

Column: 41598_2019_47440_MOESM4_ESM.xlsx-Table_S3j-Proliferation-suppressive_genes_siRNA_shRNA_analysis
Caption: Supplementary Table S3
Genes (86): ADAMTS18 ADGRD1 AFG2B ALPG ANKRD13C CALM2 CDKL1 CDSN CEACAM4 CENPV CEP164 CHMP2A CIZ1 CLTC COL4A6 COTL1 CRYBB2 CYP26A1 DDX23 DENND4A DNAJC1 DOP1A EIF5A ERBB2 ESPN ETNK2 HDAC2 HDGFL2 HMGA2 HOXA10 IAPP ICAM2 INTS3 ISG20 JAG1 KIF2C KIF5A KRT19 MEF2A MMP1 MYL12A NEDD8 NFKB1 P2RX5 PANX1 PCDHA1 PEMT PFKFB4 PHF6 PLA2G1B PRSS8 PSMG1 PTPN2 RAP2B RFXAP RGS2 RSRC1 RWDD2B SAAL1 SALL2 SAV1 SCARA5 SCGB2A1 SCLT1 SCRG1 SEMA3A SLC25A29 SNAI2 SNTB2 SOX13 STAT2 STRBP STX11 TAS2R1 TBK1 TIGD6 TJP3 TMEM144 TYW3 UMODL1 VPS41 WDR46 WFDC1 ZNF764 ZNF84 ZNRF2

Column: 41598_2019_47440_MOESM4_ESM.xlsx-Table_S3n-Unnamed_1
Caption: Supplementary Table S3
Genes (37): C2orf81 CALM2 CDSN CEACAM4 CHMP2A CLTC DDX23 DNAJC1 DOP1A ERBB2 ESPN ETNK2 INTS3 ISG20 KIF5A KRT19 NEDD8 PCDHA1 PFKFB4 PLA2G1B PRSS8 SALL2 SCGB2A1 SCRG1 SLC25A29 SOX13 STAT2 STRBP TBK1 TIGD6 TJP3 TMEM144 UMODL1 VPS41 ZNF764 ZNF84 ZNRF2

Column: 41598_2019_47440_MOESM4_ESM.xlsx-Table_S3p-List_of_genes_which_may_be_useful_for_future_research
Caption: Supplementary Table S3
Genes (66): ABAT ADCK2 ARHGEF12 ATG4B ATP6AP2 ATP6V0E2 BAIAP2L1 CAVIN2 CD1C CD300LG CDON CST6 CWF19L2 CX3CR1 DYNC2I1 E2F7 FCER1A GAPDH GSK3B GSTK1 HDAC2 IFT88 KHSRP KRCC1 LAMA2 MAGEA6 MAP2K7 MFAP4 MLPH MRPL2 MST1 MTHFD1L MYORG NR2C2 NRIP1 NT5DC2 NUTF2 PCDH17 PDHA1 PDIA6 PJVK PLEKHH3 PNPLA4 QSOX2 RAI2 RLN2 RPS15 RPUSD3 RTN4 RUNX1T1 SCARA5 SCNN1D SEC14L2 SEMA3C SIX1 SLC22A5 SLC35A2 SLC9A2 STAT5A STAT5B SUSD3 TAF2 TAPBPL TESK1 USP10 ZNF721

Column: 41598_2019_47440_MOESM4_ESM.xlsx-Table_S3p-Unnamed_7
Caption: Supplementary Table S3
Genes (135): ADAM15 ADAMTS18 ADGRD1 AFG2B AHR ALPG ANKRD13C ARHGEF11 BCL10 BPNT1 CALM2 CBLL2 CDKL1 CDKN1B CDSN CEACAM4 CENPV CEP164 CHMP2A CIZ1 CLTC COL4A6 CORO1B COTL1 CRYBB2 CX3CR1 CYP26A1 DDX23 DENND4A DLG2 DLX3 DMPK DNAJC1 DOP1A EDNRA EIF5A ERBB2 ESPN ETNK2 FBXW7 FOSL2 FSCN1 FZD1 GPRC5C HDAC2 HDGFL2 HMGA2 HOXA10 HR HRH1 IAPP ICAM2 INTS3 IQGAP1 IRF2BP1 ISG20 ISL2 ITGA3 ITGB1 ITGBL1 ITPK1 ITPKC JAG1 KHDRBS1 KIAA0319L KIF2C KIF5A KRT19 LHX4 MEF2A MMP1 MYL12A NECTIN3 NEDD8 NFIL3 NFKB1 P2RX5 PANX1 PAX9 PCDHA1 PEMT PFKFB4 PHF19 PHF6 PLA2G1B PLAGL1 POU4F3 PREX1 PRKAA1 PRSS8 PSMG1 PTPN2 RAB25 RAP2B RFXAP RGS2 RHOB RNF103 RSRC1 RWDD2B SAAL1 SALL2 SAV1 SCARA5 SCGB2A1 SCLT1 SCRG1 SEMA3A SLC25A29 SNAI2 SNTB2 SOX13 STAT2 STRBP STX11 SUV39H1 TAS2R1 TBK1 TIGD6 TJP3 TMEM144 TMSB10 TOB1 TRIM28 TRIM7 TYW3 UMODL1 USP11 VCL VPS41 WDR46 WFDC1 ZNF764 ZNF84 ZNRF2
